Source: Rummagene, which extracts columns of genes from supplementary tables. Genes are given as human symbols even where the study used another organism, and not in the table's order.

Genes (5): AFF2, FAM13B, SPI1, SUZ12, ETFA
Column: media-1.xlsx-SuppTable5-Supplemental_Table_5_Linear_RNA_differential_expression_analysis_adjusted_by_age_sex_and_normalized_cell_counts

Paper: PMC10854348
